Paper: PMC9495748
Gene lists read by software from the paper's tables and supplementary files (Rummagene). Names were converted to human gene symbols, whatever the organism studied; row order is not kept.

Column: biomedicines-10-02122.nxml--Toll-like_Receptor_Activation
Caption: on the observed neuroinflammatory response to TLR activation in primary cortical cultures (summarized in **Table 1**)  Summary of co- and tri-culture response to TLR activation as compared to their respective vehicle controlsTLR1/2TLR2TLR3TLR4TLR5TLR6/2TLR7/8TLR9
Genes (5): TLR9, TLR5, TLR4, TLR3, TLR2
